Source: Rummagene, which extracts columns of genes from supplementary tables. Genes are given as human symbols even where the study used another organism, and not in the table's order.

Genes (23): CCL2, CCL27, CCL5, CRP, CSF1, CSF3, CXCL16, CXCL9, HGF, IL10, IL13, IL17A, IL18, IL2, IL4, IL5, IL6, IL7, IL9, KITLG, MIF, TNFSF10, VEGFA
Column: fonc-14-1381803.nxml-Table_2-Abbreviation; Table1.xlsx-Sheet1-exposure; Table2.xlsx-Sheet1-exposure; Table3.xlsx-Sheet1-outcome; Table4.xlsx-Sheet1-Inflammatory_factors; and 1 more

Paper: PMC11390350
